Paper: PMC7393221
Source: Rummagene, which extracts columns of genes from supplementary tables. Genes are given as human symbols even where the study used another organism, and not in the table's order.

Column: fnins-14-00762.nxml--microRNA_target_gene_s
Caption: are beginning to identify thrombin-targeted microRNAs in the development of vascular injury and neuroinflammation (**Table 1**)  Thrombin effects on miRNA target genes and cellular processesCARD10MLL1NOX4HOXD10IGF-1RTSP-1WASpKlothoPHD1ADAM10
Genes (7): ADAM10, CARD10, EGLN2, HOXD10, KMT2A, NOX4, THBS1
